Source: Rummagene, which extracts columns of genes from supplementary tables. Genes are given as human symbols even where the study used another organism, and not in the table's order.

Genes (252): A1BG A2M ACTB ADAMTSL4 AFM AGT AHSG ALB ALDOB AMBP ANXA2 APCS APMAP APOA1 APOA2 APOA4 APOB APOC1 APOC2 APOC3 APOC4 APOD APOE APOF APOH APOL1 APOM ATRN AZGP1 B2M BCHE BLVRB BTD C1QA C1QB C1QC C1R C1RL C1S C2 C3 C4A C4BPA C4BPB C4B_2 C5 C6 C7 C8A C8B C8G C9 CA1 CA2 CD14 CD163 CD44 CD5L CDH1 CDH5 CFB CFD CFH CFHR1 CFHR2 CFHR3 CFHR4 CFHR5 CFI CFP CHL1 CILP2 CLEC3B CLU CNDP1 COL1A1 COL6A1 COL6A3 COLEC11 COMP CP CPB2 CPN1 CPN2 CPQ CRISP3 CRP CRTAC1 CST3 DBH DCD DEFA1B DSC1 DSP ECM1 EEF1A1 EFEMP1 ENPP2 ERN1 F10 F11 F12 F13A1 F13B F2 F5 F9 FBLN1 FCGBP FCGR3A FCN2 FCN3 FETUB FGA FGB FGG FGL1 FLNA FN1 GAPDH GC GLIPR2 GPLD1 GPX3 GSN HABP2 HBA2 HBB HBD HGFAC HP HPR HPX HRG HRNR HSP90B1 HSPA5 HSPG2 ICAM1 IGF1 IGFALS IGFBP2 IGFBP3 IGFBP5 IGFBP6 IGL IGLL5 ISLR ITIH1 ITIH2 ITIH3 ITIH4 JCHAIN JUP KLKB1 KNG1 KPRP KRT1 KRT10 KRT14 KRT16 KRT17 KRT2 KRT5 KRT6A KRT6B KRT9 LCAT LCP1 LDHA LGALS3BP LGALS7B LPA LRG1 LTBP1 LTF LUM LYZ MAN1A1 MASP1 MST1 NRP1 ORM1 ORM2 PAM PCYOX1 PDLIM1 PF4 PFN1 PGK1 PGLYRP2 PI16 PIGR PKM PLG PLTP PLXDC2 POF1B PON1 PPBP PPIA PRDX1 PRDX2 PRG4 PROC PROS1 PROZ PRSS2 PTPRF PTPRJ PVR PZP QSOX1 RARRES2 RBP4 SAA1 SAA2 SAA4 SCN2A SELENOP SELL SERPINA1 SERPINA10 SERPINA3 SERPINA4 SERPINA5 SERPINA6 SERPINA7 SERPINB3 SERPINC1 SERPIND1 SERPINF1 SERPINF2 SERPING1 SH3BGRL3 SHBG SLC4A1 SOD3 SPARCL1 SPP2 TF TFRC TGFBI THBS1 TIMP2 TLN1 TMSB4X TNXB TTR VASN VTN VWF
Column: DOM-27-2647-s002.xlsx-diannOutput-Genes

Genes (238): A1BG A2M ADAMTSL4 AFM AGT AHSG ALB ALDOB AMBP ANXA2 APCS APMAP APOA1 APOA2 APOA4 APOB APOC1 APOC2 APOC3 APOC4 APOD APOE APOF APOH APOL1 APOM ATRN AZGP1 B2M BCHE BLVRB BTD C1QA C1QB C1QC C1R C1RL C1S C2 C3 C4A C4BPA C4BPB C4B_2 C5 C6 C7 C8A C8B C8G C9 CA1 CA2 CD14 CD163 CD44 CD5L CDH1 CDH5 CFB CFD CFH CFHR1 CFHR2 CFHR3 CFHR4 CFHR5 CFI CFP CHL1 CILP2 CLEC3B CLU CNDP1 COL1A1 COL6A1 COL6A3 COLEC11 COMP CP CPB2 CPN1 CPN2 CPQ CRISP3 CRP CRTAC1 CST3 DBH DCD DEFA1B DSC1 DSP ECM1 EFEMP1 ENPP2 ERN1 F10 F11 F12 F13A1 F13B F2 F5 F9 FBLN1 FCGBP FCGR3A FCN2 FCN3 FETUB FGA FGB FGG FGL1 FLNA FN1 GAPDH GC GLIPR2 GPLD1 GPX3 GSN HABP2 HBA2 HBB HBD HGFAC HP HPR HPX HRG HSP90B1 HSPA5 HSPG2 ICAM1 IGF1 IGFALS IGFBP2 IGFBP3 IGFBP5 IGFBP6 IGL IGLL5 ISLR ITIH1 ITIH2 ITIH3 ITIH4 JCHAIN JUP KLKB1 KNG1 KPRP LCAT LCP1 LDHA LGALS3BP LGALS7B LPA LRG1 LTBP1 LTF LUM LYZ MAN1A1 MASP1 MST1 NRP1 ORM1 ORM2 PAM PCYOX1 PDLIM1 PF4 PFN1 PGK1 PGLYRP2 PI16 PIGR PKM PLG PLTP PLXDC2 POF1B PON1 PPBP PPIA PRDX1 PRDX2 PRG4 PROC PROS1 PROZ PRSS2 PTPRF PTPRJ PVR PZP QSOX1 RARRES2 RBP4 SAA1 SAA2 SAA4 SELENOP SELL SERPINA1 SERPINA10 SERPINA3 SERPINA4 SERPINA5 SERPINA6 SERPINA7 SERPINB3 SERPINC1 SERPIND1 SERPINF1 SERPINF2 SERPING1 SH3BGRL3 SHBG SLC4A1 SOD3 SPARCL1 SPP2 TF TFRC TGFBI THBS1 TIMP2 TLN1 TMSB4X TNXB TTR VASN VTN VWF
Column: DOM-27-2647-s002.xlsx-Table_S2-Unnamed_1

Paper: PMC11965011
